Source: Rummagene, which extracts columns of genes from supplementary tables. Genes are given as human symbols even where the study used another organism, and not in the table's order.

Genes (11): BLM EME1 GEN1 MUS81 RAD51 RECQL RECQL4 RECQL5 SLX1B SLX4 WRN
Column: 1601605_Table_S1.xlsx-Xia_TableS1-TABLE_S1_Pairwise_mRNA-level_correlation_between_human_RAD51_with_human_HJ_resolvases_and_RecQ_orthologs_in_the_eight_most-common_cancer_types
Caption: http://advances.sciencemag.org/cgi/content/full/2/11/e1601605/DC1

Paper: PMC5222578
